Source: Rummagene, which extracts columns of genes from supplementary tables. Genes are given as human symbols even where the study used another organism, and not in the table's order.

Genes (10): C9 C6 PLAC8 C3 C12orf57 C4A SUPT20H C2 C5 C7
Column: e-68-o1626.pdf-1-Unnamed_0

Paper: PMC3379231
